Paper: PMC6160402
Source: Rummagene, which extracts columns of genes from supplementary tables. Genes are given as human symbols even where the study used another organism, and not in the table's order.

Column: 41388_2018_294_MOESM2_ESM.docx-1-SUPPLEMENTARY_TABLE_2
Caption: Dkk-**3**  Supplementary Tables 1, 2 and 3
Genes (9): ALDH1A1, ECM1, TGFBI, ANGPT1, ACTG2, VEGFA, SOX2, NANOG, DKK3
